Paper: PMC13553578
Source: Rummagene, which extracts columns of genes from supplementary tables. Genes are given as human symbols even where the study used another organism, and not in the table's order.

Column: mmc1.docx-2-Proteins; mmc1.docx-6-Protein_name
Genes (14): IL17B, IL13, IL27, IFNL1, IL17C, TSLP, IL31, CCL7, MIF, IL17F, IL22, IL7, CCL17, EPO

Column: mmc1.docx-3-Proteins
Genes (20): CCL17, TSLP, CXCL11, IL31, IFNL1, IL27, IL17F, TPO, IL7, CXCL5, CCL7, IL17B, CCL8, CCL2, IL3, IL22, IL17D, CCL13, IL13, IL17C

Column: mmc1.docx-5-Proteins
Genes (17): IL17B, CXCL5, IL31, IL3, IL22, IL17D, IL17F, MIF, IL17C, IFNL1, TSLP, CCL7, CCL17, IL13, CCL13, IL27, IL7

Column: mmc1.docx-6-Gen_name
Genes (26): IL33, CCL7, IL22, MIF, IL17C, IL31, CCL26, IL1B, CCL4, TSLP, IL1RN, IL23A, CCL17, CSF2, IFNL1, IL27, IL17B, IL21, CCL22, EPO, IL25, IL13, IFNA2, CXCL1, IL17F, IL7
